Source: Rummagene, which extracts columns of genes from supplementary tables. Genes are given as human symbols even where the study used another organism, and not in the table's order.

Genes (23): AGL ARHGEF38 ART3 CAMK2G CCNO EPDR1 FAM110A FAM178B FGF11 GDF3 GNAT1 MINK1 OTX2 PCDHA4 PIN4 RASAL2 SLN SPATA31G1 SPIN2B SSX5 VAT1 ZNF415 ZNF727
Column: 41598_2025_88120_MOESM6_ESM.xlsx-Table_S5-Table_S5_Multivariate_Cox_regression_analysis_result_of_the_training_dataset

Genes (827): ABCA9 ABHD5 ABRA ACAD8 ACER2 ACER3 ACTL8 ACVR1B ACYP1 ADAM7 ADAM8 ADCK5 ADCYAP1 ADH1A ADRA1D AGBL5 AGL AGMAT AGRN AICDA AIPL1 AK7 AKNAD1 AKR1C3 ALAS1 ALPL ANKAR ANKDD1A ANKRA2 ANKRD23 AP2A1 APC APEX2 APH1B APIP APOBEC3D APOBEC4 ARHGAP20 ARHGEF38 ARID2 ARL13A ARL8A ARSJ ARSK ART3 ART5 ASAP3 ASMTL ASPDH ASXL1 ATAD3B ATG4A ATG7 ATL2 ATP6V0B ATP6V0D2 ATP6V1E2 AZGP1 B3GNT6 BANP BAZ2A BCAP31 BCL2L15 BECN1 BLOC1S1 BMP8A BMPER BPNT1 BRCC3 BRIP1 BTC BTN1A1 BUB1B C19orf18 C1QTNF2 C1orf116 C1orf53 C21orf91 C22orf23 C6orf15 CAB39L CACHD1 CACNG3 CADM2 CAMK2G CAPN5 CAPNS2 CARD11 CATSPER1 CBLN2 CBX4 CC2D1B CC2D2B CCDC124 CCDC159 CCDC24 CCDC25 CCDC39 CCDC81 CCKBR CCL25 CCL4 CCND3 CCNL2 CCNO CCT8 CD164L2 CDADC1 CDCA4 CDCP2 CDH19 CDH22 CDK15 CDKAL1 CDRT4 CDX1 CEBPA CEBPD CELSR2 CENPA CENPL CENPP CEP135 CFHR3 CHD1L CHEK1 CHORDC1 CHRDL2 CHRNA10 CHRNB4 CHRNE CHST12 CHST14 CLCA4 CLDN23 CLDN3 CLDN8 CLIP2 CLIP4 CLNK CLPX CMPK1 CNGB3 CNIH4 CNN3 CNTNAP4 COL6A6 COMMD9 COPS4 COPS7A COPZ2 CORO1B COX7A2L CR2 CRBN CRISP3 CRNN CRTAP CRY1 CRYBA1 CSNK1G2 CSNK1G3 CSRP2 CSTF2T CSTF3 CTAGE1 CTNNBL1 CUL1 CUL4A CWF19L2 CXCL10 CYP1B1 CYP20A1 CYP4A11 DAAM2 DAB1 DAZAP1 DBF4 DCAF11 DCAF12L2 DCTN5 DDX20 DDX27 DDX6 DEFB1 DEMA1 DENND5B DEPDC7 DEXI DFFA DGKH DHRS3 DHX58 DIP2A DISC1 DKK4 DKKL1 DLL3 DMAP1 DMRT2 DNAJB11 DNAJB2 DNAJC10 DOCK1 DPH1 DPPA4 DPY19L4 DSG4 DYNC1LI1 DYNC2H1 DYNC2LI1 E2F8 EDAR EFEMP2 EFHC2 EI24 EIF2S3 EIF4E3 EIF4G2 ELF3 ELK4 ELOVL2 EML1 EMP2 EPDR1 ERRFI1 EVC2 EXO1 EXOC6 EXOC8 EXT2 FAABTP FABP7 FAM110A FAM133A FAM151A FAM167A FAM177B FAM178B FAM181A FAM86B1 FANK1 FBLL1 FBRSL1 FBXO24 FBXO42 FBXO44 FBXO5 FCN1 FERRY3 FGF11 FGF13 FGF14 FGFRL1 FIBCD1 FILIP1 FKBP6 FKRP FLII FMO1 FMO4 FN3KRP FNTA FOXC2 FUT2 FXYD4 FZD4 GABRD GADD45B GAK GAS2L3 GATC GBA3 GDE1 GDF3 GGTLC2 GIGYF1 GIPC2 GJB7 GK GLI3 GLUL GMPPA GNA13 GNAL GNAT1 GNPNAT1 GOLGA2 GP1BA GPATCH1 GPLD1 GPR141 GPR157 GPR158 GPR17 GPR173 GPR37L1 GPR52 GPR55 GPRASP2 GPRC5B GPX4 GRAMD1A GRIA3 GRM1 GRM7 GRPR GSPT1 GSTM2 GTF2H2 GTF2IRD2 GTSF1L GYS1 HACE1 HAT1 HBA1 HBA2 HBG1 HDAC11 HEPN1 HIP1 HK2 HLX HNRNPK HNRNPM HSD17B13 HSPA6 HSPB3 HSPB6 HTR3C HYAL3 IDH3B IFI44 IGSF10 IGSF21 IGSF22 IL13 IL18 IL19 IL21 IL36R IMPDH2 INO80D INPP5K INSIG2 IRF6 IRX4 ISG20 IVNS1ABP JAKMIP2 JPH3 JPH4 KANK4 KCNB2 KCNIP1 KCNMA1 KDELR1 KDM1A KDM4C KDM5D KHDRBS3 KIAA0753 KIAA1210 KIAA1549 KIF19 KIF23 KIF6 KIR2DL1 KIR2DS4 KLHDC3 KLHL17 KLHL29 KRT1 KYNU LCA5L LCOR LGALS9 LHB LIN52 LINGO4 LRCH2 LRP1 LRRC36 LRRC69 LRRTM4 LRTM2 LRTOMT LSM6 LY6E LY6G5C LYST MAGEA1 MAGEA2 MAGOH MAK MAP2K1 MAP3K2 MAP3K9 MARCKS MARVELD2 MASP1 MBIP MBTD1 MCF2L2 MCFD2 MCL1 MCM3AP MCOLN2 MECOM MED30 MEIS2 MEOX1 MEST METTL9 MEX3B MFSD2A MIER2 MIER3 MINK1 MLH1 MLNR MMP19 MMP8 MNS1 MOXD1 MRPL23 MRPL38 MRPL53 MRPS25 MRPS9 MSH4 MTFR1 MTHFD2L MTMR9 MUC12 MUSK MX2 MYO5B MYPN MZF1 NANS NAT8 NBPF10 NCCRP1 NCDN NCKAP5L NCOA4 NCOA7 NCOR1 NEK9 NEU4 NIF3L1 NKAIN2 NLGN4Y NOC2L NOD2 NOMO1 NOMO2 NOS1AP NOTCH2 NOX5 NPB NPNT NPY5R NR2E3 NRF1 NT5C NUDT16 NUDT5 NUP210 OAZ2 OCM OCRL OLFM4 OMA1 OMP ONECUT2 OPN1SW OR1J2 OR2A25 OR4F29 OR4N4 OR9A4 ORM1 OTX2 OVOL2 OXER1 OXTR PACRG PAK4 PAQR9 PARG PARP11 PARP9 PARVB PC PCDH11X PCDHA4 PCDHB13 PCDHGA7 PCNT PDE1C PDE6A PDE9A PDLIM3 PDZD11 PDZRN4 PEX13 PFKFB1 PFKP PGAP2 PGC PGRMC2 PI15 PIGF PIK3AP1 PIN4 PKD1L3 PKD2L1 PLA2G2A PLA2G3 PLD2 PLEKHA2 PLEKHB2 PLEKHF1 PLEKHH1 PLIN3 PLK1 PLP1 PLVAP PMP2 PMVK POLD1 POLE2 POLH POM121C POMT2 POPDC2 POTEE POTEF POU2F2 PPCDC PPEF1 PPIAL4C PPM1N PPP1R11 PPP1R12A PPP1R3F PPP2R3C PPP2R5C PPP4R1 PPP4R4 PPP5C PRDM1 PRIMA1 PRKCQ PRMT1 PRND PROCR PRPSAP1 PRR16 PRR18 PRRG1 PRSS21 PRSS23 PRSS35 PSCA PSG4 PSMA3 PSMD13 PSTPIP1 PTBP1 PTGFRN PTGS2 PTPN22 PTPN9 PTPRK PTTG1IP PTTG2 QPRT RAB12 RAB40B RAB40C RAB4A RAB6A RAB7A RABEP1 RAD50 RAD9B RAI14 RAMP1 RAP2B RARRES1 RASAL2 RASD1 RASGEF1B RASL10A RBP3 RBPJL RCCD1 RELB RENBP REV3L RFFL RGS22 RHPN1 RIPK1 RNASE10 RNASEH2B RNASEK RNF151 RNF167 RNF170 RNF213 RNF214 RNF217 RPS26 RPS28 RPS6KB1 RSPH10B2 SALL1 SAMD11 SCAMP4 SCAP SCARA3 SCLT1 SCRN3 SDC4 SEC14L4 SEH1L SESN2 SETDB1 SEZ6 SGIP1 SH2B1 SH3PXD2A SHE SHKBP1 SIAH1 SIGLEC16 SKA1 SKP2 SLAIN2 SLC13A5 SLC16A11 SLC16A13 SLC16A3 SLC1A6 SLC25A37 SLC26A2 SLC26A6 SLC30A9 SLC34A3 SLC35B4 SLC35C1 SLC35D3 SLC46A1 SLC6A15 SLC9A7 SLN SMAP1 SMARCC2 SMOC1 SMPD3 SMPX SNAPC3 SNX18 SP6 SPAG9 SPATA12 SPATA31G1 SPCS2 SPESP1 SPIC SPIN2B SPIRE1 SPNS1 SPNS2 SPON2 SPOPL SRPK3 SRRM5 SSR4 SST SSX5 ST3GAL6 ST6GALNAC1 STAT2 STAT3 STAT5A STAT6 STK32B STK35 STK36 STRA6 STRADA STXBP6 STYK1 SUCLA2 SULF2 SUPT4H1 SV2A SVEP1 SYN1 TACC3 TAF7L TAPT1 TAS2R3 TAS2R40 TBC1D3H TBP TBX3 TCEA3 TCF12 TERF2 TERF2IP TFAP2E TFE3 TGM6 THAP2 THAP4 THEM5 THPO THSD4 TIGD4 TIGD5 TJAP1 TLL2 TLR1 TM4SF4 TM9SF3 TMEM147 TMEM183A TMEM187 TMEM200A TMEM50A TMEM8B TMIGD2 TNFRSF18 TNFSF18 TNK1 TNR TOB1 TOP3A TOR1AIP2 TP53I13 TP53TG3B TPSD1 TPSG1 TRA2A TRAM1 TRIM41 TRIM50 TSHZ2 TSKU TSLP TSR1 TTC12 TTC4 TTL TTLL10 TYRP1 TYW1B UAP1 UBE2E1 UBL5 UCHL3 UGT1A3 UGT1A8 ULK1 UQCRC1 URM1 USHBP1 UVRAG VAT1 VPS52 VRK3 VWC2 WDR43 WDR72 WFIKKN1 WNT3A XBP1 XCL2 XK XKRX XPNPEP1 YDJC YIPF1 ZBTB11 ZBTB2 ZBTB41 ZC3H11D ZDHHC11 ZDHHC19 ZDHHC22 ZFP30 ZFP57 ZG16B ZIC1 ZKSCAN3 ZMYM6 ZNF140 ZNF185 ZNF19 ZNF195 ZNF2 ZNF266 ZNF273 ZNF280A ZNF292 ZNF320 ZNF391 ZNF414 ZNF415 ZNF524 ZNF526 ZNF573 ZNF586 ZNF622 ZNF683 ZNF688 ZNF727 ZNF763 ZNF777 ZNF786 ZNRF1
Column: 41598_2025_88120_MOESM7_ESM.xlsx-Table_S3-Table_S3_The_result_of_the_XGBOOST_screening

Paper: PMC11802751
